Paper: PMC12096093
Gene lists read by software from the paper's tables and supplementary files (Rummagene). Names were converted to human gene symbols, whatever the organism studied; row order is not kept.

Column: SC-016-D5SC02215K-s001.pdf-10-Unnamed_4
Genes (16): FAU RPS13 RPS15 RPS16 RPS17 RPS18 RPS19 RPS20 RPS21 RPS23 RPS24 RPS25 RPS26 RPS27 RPS28 RPS29
